Gene lists read by software from the paper's tables and supplementary files (Rummagene). Names were converted to human gene symbols, whatever the organism studied; row order is not kept.

Genes (12): ADAR FOXA1 FOXA2 FOXG1 FOXH1 FOXK2 FOXM1 FOXN1 FOXN3 FOXO1 FOXO4 ZBP1
Column: ijms-26-11768.nxml-Table_1-Reference_Protein

Paper: PMC12733259
